Paper: PMC1698264
Gene lists read by software from the paper's tables and supplementary files (Rummagene). Names were converted to human gene symbols, whatever the organism studied; row order is not kept.

Column: 69141.f2.xls-island_A_upper_left-Symbol
Caption: Click here for additional data file
Genes (46): DLGAP5, GPSM2, NUP155, H1-2, CEL, TTK, MAGEA2, OIP5, NEK2, CDKN2A, COL11A1, MAGEA3, UGT8, KIF11, MAGEA6, PRKCA, MAD2L1, NDC80, CDC45, ADAMDEC1, CXCL9, CCNB2, MYB, MAGEA12, H2AC8, YLPM1, EYA2, MMP1, DDX3Y, SDS, EXO1, GAGE1, NMU, SULF1, SOX2, AGO2, CCNE2, RFC5, POLE, CDKN3, CCNB1, CTPS1, SPAG5, RRM2, PRAME, KNTC1

Column: 69141.f2.xls-island_B_upper_middle-Symbol
Caption: Click here for additional data file
Genes (84): KPNA2, SIX3, PCLAF, RFC2, MSH2, RBM38, BLM, RAD54L, GTSE1, H4C9, GGH, EZH2, MLLT11, UBE2C, UNG, TK1, MCM4, BARD1, TYMS, H4C12, TOP2A, TPX2, DLX5, PSPH, BUB1B, ANP32E, CHAF1A, CCHCR1, MTHFD1, KIFC1, RFC4, MKI67, LSM7, ALMS1, RNASEH2A, VRK1, PIAS2, ZBTB18, SYNE2, MMP9, GMPS, CD79A, RPS4Y1, CCNE1, MEST, KIF2C, H2AX, CDC6, CDC20, MYBL2, SNRPB2, FOXM1, H2BC11, TIMELESS, SMC4, WEE1, CKS2, MSH6, MMP12, IGFBP5, ZWINT, PTTG1, LMNB1, CENPF, CCNA2, TROAP, MCM3, CIT, TFDP1, THOC1, PRPS2, LIG1, CCNB1, KIF14, AURKA, HOXC6, PFKP, BIK, CENPA, THBS2, SMC1A, HMMR, CNTNAP2, NUDT1

Column: 69141.f2.xls-island_C_upper_right-Symbol
Caption: Click here for additional data file
Genes (36): ESPL1, PIM2, UBE2S, ATF5, IDH2, MTHFD2, FSCN1, SLC7A5, TYMS, TFDP1, AURKB, DEK, CBX3, MDK, H2AZ1, HMGA1, FEN1, PCNA, H2AZ2, CKS1B, IGFBP2, ITPR3, SPP1, PLK1, NASP, ACTL6A, EIF4EBP1, CBX1, TOP2A, SOX4, LBR, SCNN1A, RBP1, SOX2, MCM7, HMGB2

Column: 69141.f2.xls-island_D_bottom-Symbol
Caption: Click here for additional data file
Genes (69): PROX1, MARCHF6, SYP, INPPL1, GRP, CHGA, SCGN, RTN1, HOXB2, SV2B, VTN, ATP1A3, MAP1B, ISL1, SYNGR3, DDC, DCX, SYT1, CPE, ASCL1, ELOVL2, CRMP1, CDH2, CD47, CELSR3, L1CAM, CGA, CACNA1A, AP3B2, UCHL1, GNAO1, KIF5C, APLP1, INSM1, NOL4, EPHB1, RUNDC3A, SCG2, TTR, BSN, DUSP8, EEF1A2, ADCY1, SCG5, GAP43, VGF, PCSK1, SCAMP5, SLC8A2, CADM1, CD24, PEG10, GNG4, SNAP25, SLC6A5, AMPH, PTPRN2, NEB, FOXA1, DCLK1, NCAM1, TAGLN3, KCNJ6, GNAZ, DLK1, RIMS2, TFF3, CHGB, NOS1AP
